Paper: PMC12684946
Source: Rummagene, which extracts columns of genes from supplementary tables. Genes are given as human symbols even where the study used another organism, and not in the table's order.

Column: main.nxml-Table_1-Target_gene
Genes (39): CBX2 KRAS MMP14 HMGB1 SEMA7A RAF1 LIN28B STAT1 NHSL3 HMGA2 ITGB3 RAB27B SOCS5 EGFR ZEB1 MMP16 ANXA2 PIP4K2B OTUD7B ROCK1 E2F7 CDK14 WTAP CD274 TRIB2 KLF10 DUSP1 MUC6 SERBP1 RHOA HNF1A TMEFF2 HMGB2 AGR2 FOXP1 HMGA1 PTEN IRS1 CDK6
